Paper: PMC10693172
Source: Rummagene, which extracts columns of genes from supplementary tables. Genes are given as human symbols even where the study used another organism, and not in the table's order.

Column: 12935_2023_3151_MOESM2_ESM.docx-3-Gene_names
Caption: plasmid was detected through western blotting. The plasmid sequences are supplied in Supplementary Table **1**  Supplementary Material 2
Genes (9): AMPD2, DHX9, EEF1B2, ILF2, ILF3, MAL2, PABPC1, RAN, SYNCRIP

Column: 12935_2023_3151_MOESM2_ESM.docx-4-E3GENE
Caption: plasmid was detected through western blotting. The plasmid sequences are supplied in Supplementary Table **1**  Supplementary Material 2
Genes (19): ASB2, BFAR, CBL, DTX1, FZR1, GEMIN5, HERC1, MDM2, NEDD4L, RNF6, SMURF1, STUB1, SYVN1, TEP1, TRIM21, TRIM25, TRIM27, TRIM5, ZEB2
